Paper: PMC10987779
Gene lists read by software from the paper's tables and supplementary files (Rummagene). Names were converted to human gene symbols, whatever the organism studied; row order is not kept.

Column: fonc-14-1286426.nxml-Table_3-Gene
Genes (18): SERPINA1 APC SLC47A1 BRAF MSH6 MEN1 BRCA2 FKBP10 SAPCD1 ARHGEF28 P2RX5 BRCA1 NTN4 PLEKHG5 MSH2 GNAS FBXW10 ANXA3

Column: fonc-14-1286426.nxml-Table_4-Gene
Genes (7): NRG1 TERT HABP2 ATM SRGAP1 BRCA1 MBIP
